Paper: PMC9188050
Source: Rummagene, which extracts columns of genes from supplementary tables. Genes are given as human symbols even where the study used another organism, and not in the table's order.

Column: 13287_2022_2923_MOESM1_ESM.docx-9-Target
Caption: human dermal fibroblasts (NHDFs, Promocell) were cultured in Dulbecco’s Modified Eagle’s Medium (DMEM) with **1**  Additional file1. Additional files
Genes (42): EGFR, COL1A2, ACTB, CCN2, MYH10, PDGFRB, JAG1, PXN, ACTA2, TGFA, HGF, BGN, P4HA1, CCN1, PDGFA, FAP, HES1, TGFBR1, TGFB1, TGFBR2, PDGFB, TGFB2, TNS1, TGFB3, COL3A1, RPLP0, NOTCH1, TAGLN, THBS1, TNC, MMP1, POSTN, COL1A1, GAPDH, COL5A1, OLR1, FNDC3A, XYLT1, HBEGF, COL6A1, FN1, COL4A1
